Paper: PMC9300702
Source: Rummagene, which extracts columns of genes from supplementary tables. Genes are given as human symbols even where the study used another organism, and not in the table's order.

Column: 41467_2022_31904_MOESM4_ESM.xlsx-Interactome-Gene_names
Caption: a Schematic drawing summarizing the role of NRP**1**  Supplementary Data 1
Genes (917): AARS1, ABCD3, ABCF2, ACACA, ACACB, ACADVL, ACAT1, ACLY, ACOT9, ACSL3, ACTA1, ACTB, ACTL6A, ACTN1, ACTN4, ACTR1A, ACTR2, ACTR3, ACVRL1, AFG3L2, AGK, AGO1, AGO2, AGO3, AGRN, AHCY, AHNAK, AHNAK2, AIMP1, AKAP12, AKAP8L, ALCAM, ALDH16A1, ALDH1A1, ALDH2, ALDH9A1, ALDOA, ANGPT2, ANGPTL2, ANKFY1, ANKHD1, ANPEP, ANXA1, ANXA11, ANXA3, ANXA5, ANXA6, ANXA7, AP1B1, AP2A1, AP2A2, AP2B1, APMAP, ARAP3, ARCN1, ARF4, ARG1, ARHGAP10, ARHGEF2, ARID1A, ARID1B, ASCC3, ASL, ASPH, ATAD3A, ATAD3B, ATL3, ATP1A1, ATP2A2, ATP5F1A, ATP5F1B, ATP5F1C, ATP5PO, ATP6V1A, ATXN2, ATXN2L, AZGP1, BAG3, BAG4, BAG6, BIRC2, BLMH, BMP2K, BMX, BSG, BUB3, BZW1, C1QTNF5, CAD, CALD1, CALML5, CALR, CALU, CAMK2D, CAND1, CANX, CAP1, CAPN1, CAPN2, CAPRIN1, CAPZB, CARM1, CASP14, CAT, CAV1, CAVIN1, CAVIN2, CCAR2, CCDC47, CCN1, CCN2, CCT2, CCT3, CCT4, CCT5, CCT6A, CCT7, CCT8, CD44, CD63, CDC37, CDC42BPB, CDH5, CDK17, CDKN2AIP, CEP170, CFL1, CKAP4, CKAP5, CLINT1, CLPB, CLTA, CLTB, CLTC, CNDP2, CNN3, CNOT1, CNOT12, CNP, COL12A1, COL18A1, COL1A1, COL1A2, COL4A2, COLGALT1, COPA, COPB1, COPB2, COPG1, CORO1B, CORO1C, CPEB4, CPNE3, CPPED1, CPSF6, CPSF7, CPT1A, CRTAP, CRTC3, CS, CSDE1, CSE1L, CSNK2A2, CSRP1, CSTA, CTNNA1, CTNNB1, CTNND1, CTPS1, CTSD, CTTN, CUL1, CUL2, CUL4B, CYFIP1, DAB2, DAP3, DAZAP1, DBN1, DBT, DCD, DCTN2, DDB1, DDOST, DDRGK1, DDX1, DDX17, DDX41, DDX5, DDX6, DDX60, DERA, DHCR7, DHX15, DHX30, DHX35, DHX36, DHX57, DHX9, DIPK2A, DLAT, DLD, DLST, DNAJA1, DNAJA2, DNAJA3, DNAJB11, DNAJC10, DNAJC13, DNAJC16, DNAJC3, DNM1L, DNM2, DNPEP, DOCK6, DOCK9, DPF2, DPP3, DPP9, DPYSL2, DPYSL3, DRG1, DSC1, DSG1, DSP, DTX3L, DYNC1H1, DYNC1I2, DYNC1LI1, DYNC1LI2, DYSF, ECE1, EEA1, EEF1D, EEF1G, EEF2, EFTUD2, EHD1, EHD2, EHD4, EIF2A, EIF2AK2, EIF2S2, EIF3A, EIF3B, EIF3D, EIF3E, EIF3F, EIF3G, EIF3I, EIF3L, EIF3M, EIF4A1, EIF4A2, EIF4A3, EIF4B, EIF4G1, EIF4G2, EIF6, ELAVL1, ELMO2, EMC1, ENG, ENO1, EOGT, EP300, EPB41L3, EPHA2, EPRS1, EPS15L1, ERAL1, ERG, ERLIN1, ERLIN2, ERO1A, ERP44, ESYT1, ESYT2, ETF1, EWSR1, EXOC2, EXOC3, EXOC4, EXOC5, EXOC7, EZR, FABP5, FAF2, FAM120A, FAR1, FARSA, FARSB, FASN, FASTKD2, FDPS, FH, FIBP, FKBP10, FKBP11, FKBP4, FKBP9, FLNA, FLNB, FLNC, FLOT1, FLOT2, FMNL3, FN1, FNDC3B, FSCN1, FTH1, FUBP1, FUBP3, FUS, G3BP1, G3BP2, G6PD, GALNT1, GALNT2, GANAB, GAPDH, GARRE1, GBA1, GBE1, GCN1, GDI2, GFPT1, GGCT, GIGYF2, GIMAP8, GLCE, GLG1, GLRX3, GMPPA, GNAI2, GOLGA2, GOT2, GPI, GRSF1, GRWD1, GSDMA, GSTP1, GTF2I, HADHA, HADHB, HARS1, HDAC1, HDLBP, HELZ, HELZ2, HHIP, HK1, HLA-A, HLA-B, HLA-C, HNRNPA0, HNRNPA2B1, HNRNPA3, HNRNPAB, HNRNPD, HNRNPDL, HNRNPF, HNRNPH1, HNRNPH2, HNRNPH3, HNRNPK, HNRNPL, HNRNPM, HNRNPR, HNRNPU, HNRNPUL1, HSD17B4, HSP90AA1, HSP90AB1, HSP90B1, HSPA1A, HSPA4, HSPA5, HSPA8, HSPA9, HSPB1, HSPD1, HSPG2, HSPH1, HTRA1, HYOU1, IARS1, ICAM1, ICAM2, IDH1, IDH2, IFI16, IFI44, IFI44L, IFIT1, IFIT3, IFIT5, IGF2BP1, IGF2BP2, IGF2BP3, IKBIP, IKBKB, ILF2, ILF3, ILK, IMMT, IMPDH2, INPP5K, IPO5, IPO7, IPO9, IQGAP1, ISG15, ITGA2, ITGA3, ITGA5, ITGAV, ITGB1, ITGB3, ITPR2, ITPR3, JAK1, JUP, KARS1, KEAP1, KHDRBS1, KHSRP, KIF2A, KIF5B, KLC1, KLHL12, KPNA1, KPNA2, KPNA3, KPNA4, KPNB1, KPRP, KRT1, KRT18, KRT2, KTN1, LACTB, LAMA4, LAMB1, LAMC1, LAMP1, LAMP2, LANCL1, LAP3, LARP1, LARP4, LARP4B, LARS1, LDHA, LDHB, LETM1, LGALS1, LGALS3, LGALS3BP, LGALS9, LMAN1, LMNA, LMNB1, LMNB2, LOX, LOXL2, LPP, LRPPRC, LRRC47, LRRC59, LRRC8A, LRRC8C, LSM14A, MACF1, MAGED1, MAN1B1, MAN2A1, MAP1B, MAP4, MAP4K4, MAPK1, MAT2A, MATR3, MBOAT7, MCAM, MCCC1, MCCC2, MCM3, ME2, MED15, MLEC, MMP1, MMP14, MMRN1, MMRN2, MOGS, MOV10, MRPL38, MRPS22, MRPS27, MSN, MTDH, MTHFD1, MTHFD1L, MTREX, MVP, MX1, MX2, MYCT1, MYH10, MYH9, MYL6, MYO1C, MYO1D, MYO1E, MYOF, NAP1L1, NARS1, NCBP1, NCKAP1, NCLN, NCOA3, NCSTN, NDUFS1, NDUFS2, NDUFV1, NES, NF2, NID1, NID2, NMI, NOMO1, NONO, NPEPPS, NPM1, NRP1, NSF, NSUN2, NT5DC2, NT5E, NTN4, NUCLEOLIN, NUDC, NUFIP2, NUP214, NUP62, NUP88, NUP93, NUP98, OAS1, OAS2, OAS3, OASL, OGDH, OGT, OPA1, OSBPL8, P3H1, P3H3, P3H4, P4HB, PA2G4, PABPC4, PABPN1, PACSIN2, PAICS, PAIP1, PARP1, PARP12, PARP14, PARP4, PARP9, PARVA, PBXIP1, PC, PCBP1, PCBP2, PCCA, PCCB, PCYOX1, PDCD6, PDCD6IP, PDIA3, PDIA4, PDIA5, PDIA6, PDLIM5, PDLIM7, PECAM1, PEF1, PFKL, PFKM, PFKP, PFN1, PGAM1, PGD, PGK1, PHB1, PHB2, PHGDH, PICALM, PIK3C2A, PIP, PKM, PLEC, PLIN3, PLOD1, PLOD2, PLOD3, PLS3, PNP, PNPT1, PODXL, POFUT2, POR, PPIA, PPIB, PPP1R13L, PPP2R1A, PPP2R2A, PRDX1, PRDX2, PRDX4, PRDX6, PRKAR1A, PRKAR2A, PRKCSH, PRKDC, PRMT1, PRMT5, PROCR, PRPF19, PSMA1, PSMA4, PSMA6, PSMA7, PSMC1, PSMC2, PSMC3, PSMC4, PSMC5, PSMC6, PSMD1, PSMD11, PSMD12, PSMD13, PSMD2, PSMD3, PSMD4, PSMD5, PSMD6, PSPC1, PTBP1, PTCD3, PTK2, PTPN1, PTPRB, PUF60, PUM1, PURA, PVR, PWP1, PXDN, PYGB, RAB1A, RAB3GAP2, RAB5C, RAB7A, RACK1, RAE1, RAI14, RALA, RALB, RALY, RAN, RANGAP1, RARS1, RASIP1, RBM12, RBM14, RBMS2, RBMX, RCBTB1, RCBTB2, RCN1, RCN2, RCN3, RECQL, RIGI, RNF213, RNH1, RNMT, RPA1, RPL11, RPL12, RPL7, RPN1, RPN2, RPS12, RPS19, RPS20, RPS3, RPS3A, RPS5, RPS7, RRBP1, RTCB, RTN4, RTRAF, RUVBL1, RUVBL2, S100A8, S100A9, SACS, SAMHD1, SBSN, SCARB1, SCARB2, SDCBP, SDF4, SDHA, SEC13, SEC16A, SEC23A, SEC23B, SEC23IP, SEC24A, SEC24B, SEC24C, SEC24D, SEC31A, SERBP1, SERPINB12, SERPINB9, SERPINE1, SERPINH1, SF1, SF3A1, SF3B1, SF3B3, SFPQ, SH3GL1, SHANK3, SHMT2, SKIC2, SKIC3, SLC16A1, SLC25A12, SLC25A13, SLC25A24, SLC25A3, SLC25A5, SLC3A2, SMARCA4, SMARCB1, SMARCC1, SMARCC2, SMARCD1, SMARCD2, SMARCE1, SMG7, SMURF2, SND1, SNRNP200, SNRPA, SNX1, SNX18, SNX9, SPTAN1, SPTBN1, SPTLC1, SQOR, SQSTM1, SRI, SRP54, SRP68, SRP72, SS18, SSB, STAB1, STAT1, STAT3, STAU1, STIP1, STOM, STOML2, STRAP, STT3A, STT3B, SUGT1, SUN2, SUPV3L1, SWAP70, SYNCRIP, TAB1, TAF15, TAGLN2, TALDO1, TAP1, TAP2, TARDBP, TARS1, TBL1XR1, TBL2, TCAF2, TCF12, TCP1, TFG, TFRC, TGFBR2, TGM2, TGM3, TIA1, TIAL1, TIMM44, TINAGL1, TJP2, TKT, TLN1, TMEM214, TMEM43, TMPO, TMX3, TNPO1, TNRC6A, TNRC6B, TNRC6C, TOMM70, TPI1, TPM3, TPM4, TPP1, TPP2, TRAF7, TRAP1, TRIM11, TRIM21, TRIM22, TRIM25, TRIM28, TRIM3, TRIM32, TRIM5, TRIOBP, TRIP4, TRMT10C, TSG101, TSLIG3A, TSLIG3B, TUBA1B, TUBA1C, TUBB, TUBB2A, TUBB3, TUBB4B, TUBB6, TUFM, TXLNA, TXN, TXNDC5, TXNRD1, UBA1, UBAP2, UBAP2L, UBR4, UBTF, UFL1, UGDH, UGGT1, UGP2, UNC45A, UPF1, UQCRC1, UQCRC2, USO1, VARS1, VASP, VAT1, VCL, VCP, VDAC1, VDAC2, VIM, VPS16, VPS35, VPS4A, VWA8, VWF, WARS1, WASF2, WDR1, WDR11, WDR6, WDR77, XIAP, XPO1, XRCC5, XRCC6, XRN2, YARS1, YARS2, YBX1, YBX3, YME1L1, YTHDC2, YTHDF2, YTHDF3, YWHAB, YWHAE, YWHAG, YWHAZ, ZC3H7B, ZC3HAV1, ZCCHC8, ZNF207, ZW10, ZYX

Column: 41467_2022_31904_MOESM4_ESM.xlsx-NRP1_surface_interactome-Gene_names
Caption: a Schematic drawing summarizing the role of NRP**1**  Supplementary Data 1
Genes (59): ACTN1, ACTN4, ACTR2, ACTR3, AKAP12, ALDOA, ARCN1, CALU, CD63, CDH5, CKAP4, CNP, CSNK2A2, CUL4B, DYNC1LI2, ECE1, EHD4, EOGT, FKBP4, FTH1, GAPDH, GCN1, HARS1, IDH1, IFIT1, ITGA5, JUP, KIF5B, LAP3, LDHA, LDHB, MBOAT7, MCAM, MYCT1, NRP1, PACSIN2, PARVA, PDIA3, PGAM1, PGK1, PKM, PLIN3, PRDX4, PYGB, RCN1, RIGI, RNF213, RTN4, S100A9, SERPINE1, STAT1, STIP1, TALDO1, TLN1, TPI1, TXN, VASP, VAT1, WARS1

Column: 41467_2022_31904_MOESM4_ESM.xlsx-NRP1_endosomal_interactome-Gene_names
Caption: a Schematic drawing summarizing the role of NRP**1**  Supplementary Data 1
Genes (83): ACTN1, ACTR2, ACTR3, AKAP12, ALDOA, ANXA6, ATP5F1B, ATP6V1A, CALU, CD63, CKAP4, CNP, CTSD, CUL4B, EHD1, EHD4, EOGT, EPHA2, ESYT1, EZR, FKBP9, FSCN1, FTH1, G6PD, GCN1, GPI, HK1, HLA-C, HSPA4, IFIT1, IKBIP, IPO7, IQGAP1, ITGA2, ITGA5, ITGAV, LAMP1, LAMP2, LDHA, LETM1, MCAM, MMP1, MSN, NPEPPS, NRP1, P4HB, PACSIN2, PCYOX1, PDCD6IP, PDIA4, PECAM1, PFN1, PGK1, PLIN3, PLS3, POR, PPIA, PRKCSH, RAN, RCN1, RIGI, RNF213, RTN4, SCARB2, SERPINE1, SND1, STAT1, SUGT1, SWAP70, TALDO1, TAP2, TKT, TLN1, TPI1, TPM4, TRIP4, USO1, VAT1, VCL, WARS1, WASF2, YWHAZ, ZYX
